Paper: PMC13736861
Source: Rummagene, which extracts columns of genes from supplementary tables. Genes are given as human symbols even where the study used another organism, and not in the table's order.

Column: 41467_2026_78444_MOESM1_ESM.pdf-11-Target
Genes (15): NCAM1 FCGR3B TNF CCR6 FOXP3 CD8A CXCR5 CD40LG CCR7 IL4 CD4 CD19 CD14 CXCR3 IL2
